Paper: PMC6995273
Source: Rummagene, which extracts columns of genes from supplementary tables. Genes are given as human symbols even where the study used another organism, and not in the table's order.

Column: v1.xml-Table_1-Human_homologue
Genes (14): SSU72 CHD1 CPSF3 CDK9 CPSF4 POLR2A POLR2J DXO PIN1 POLR2C PCF11 CPSF1 PAF1 XRN2
